Source: Rummagene, which extracts columns of genes from supplementary tables. Genes are given as human symbols even where the study used another organism, and not in the table's order.

Genes (4): EXOSC8, EXOSC2, EXOSC10, EXOSC1
Column: vez019_supplementary_data.docx-1-protname; vez019_supplementary_data.docx-3-protname; vez019_supplementary_data.docx-7-protname; vez019_supplementary_data.docx-11-protname
Caption: P13 T65A on the Medium segment. All other specific SNPs shown are listed in **Supplementary Files S1–S28**  Click here for additional data file

Genes (12): FLVCR2, GUCY2C, SFXN1, DOCK11, GAA, GLYAT, QPCT, UGT8, GGCT, SERPINA1, MPG, TSHZ1
Column: vez019_supplementary_data.docx-1-pre_codon
Caption: P13 T65A on the Medium segment. All other specific SNPs shown are listed in **Supplementary Files S1–S28**  Click here for additional data file

Genes (13): GGCT, GLS, TSHZ1, AGT, PCYT1A, GUCY2C, FLVCR2, GCG, UGT8, SERPINA1, GLYAT, QPCT, MPG
Column: vez019_supplementary_data.docx-2-pre_codon
Caption: P13 T65A on the Medium segment. All other specific SNPs shown are listed in **Supplementary Files S1–S28**  Click here for additional data file

Genes (15): GCG, AGT, FLVCR2, GGT1, SERPINA1, ATM, QPCT, GCA, GGCT, UGT8, GLYAT, GAA, GUCY2C, DOCK11, CAT
Column: vez019_supplementary_data.docx-4-cur_codon
Caption: P13 T65A on the Medium segment. All other specific SNPs shown are listed in **Supplementary Files S1–S28**  Click here for additional data file

Genes (13): DOCK11, SERPINA1, QPCT, ATM, CGA, GLYAT, SFXN1, GUCY2C, TAT, UGT8, GGT1, GLS, GGCT
Column: vez019_supplementary_data.docx-7-cur_codon
Caption: P13 T65A on the Medium segment. All other specific SNPs shown are listed in **Supplementary Files S1–S28**  Click here for additional data file

Genes (11): GLYAT, PCYT1A, TGM2, DOCK11, ATM, GLS, GCA, UGT8, AGT, GUCY2C, QPCT
Column: vez019_supplementary_data.docx-10-cur_codon
Caption: P13 T65A on the Medium segment. All other specific SNPs shown are listed in **Supplementary Files S1–S28**  Click here for additional data file

Genes (14): QPCT, GCA, UGT8, CGA, TAT, GGT1, GGCT, GLYAT, GUCY2C, SERPINA1, DOCK11, GLS, SFXN1, ATM
Column: vez019_supplementary_data.docx-11-cur_codon
Caption: P13 T65A on the Medium segment. All other specific SNPs shown are listed in **Supplementary Files S1–S28**  Click here for additional data file

Genes (10): TSHZ1, ITGA2B, GLYAT, SFXN1, GCG, DOCK11, UGT8, GGCT, SERPINA1, GCA
Column: vez019_supplementary_data.docx-15-pre_codon
Caption: P13 T65A on the Medium segment. All other specific SNPs shown are listed in **Supplementary Files S1–S28**  Click here for additional data file

Genes (3): EXOSC1, EXOSC8, EXOSC10
Column: vez019_supplementary_data.docx-16-protname; vez019_supplementary_data.docx-17-protname
Caption: P13 T65A on the Medium segment. All other specific SNPs shown are listed in **Supplementary Files S1–S28**  Click here for additional data file

Genes (10): ITGA2B, ATM, UGT8, GAA, FLVCR2, QPCT, SFXN1, GGCT, DOCK11, TAT
Column: vez019_supplementary_data.docx-16-pre_codon
Caption: P13 T65A on the Medium segment. All other specific SNPs shown are listed in **Supplementary Files S1–S28**  Click here for additional data file

Genes (3): EXOSC8, EXOSC10, EXOSC2
Column: vez019_supplementary_data.docx-19-protname
Caption: P13 T65A on the Medium segment. All other specific SNPs shown are listed in **Supplementary Files S1–S28**  Click here for additional data file

Genes (11): GGCT, GCA, SFXN1, GLYAT, GCG, ATM, TSHZ1, DOCK11, SERPINA1, UGT8, ITGA2B
Column: vez019_supplementary_data.docx-19-pre_codon
Caption: P13 T65A on the Medium segment. All other specific SNPs shown are listed in **Supplementary Files S1–S28**  Click here for additional data file

Genes (9): GGCT, ITGA2B, GCG, GUCY2C, UGT8, FBN2, GGT1, TAT, SERPINA1
Column: vez019_supplementary_data.docx-21-pre_codon
Caption: P13 T65A on the Medium segment. All other specific SNPs shown are listed in **Supplementary Files S1–S28**  Click here for additional data file

Genes (8): GCG, DOCK11, UGT8, GGT1, AGA, GLYAT, MPG, QPCT
Column: vez019_supplementary_data.docx-21-cur_codon
Caption: P13 T65A on the Medium segment. All other specific SNPs shown are listed in **Supplementary Files S1–S28**  Click here for additional data file

Genes (10): GCA, GGCT, SFXN1, GLYAT, GCG, GLS, GAA, FBN2, ATM, MPG
Column: vez019_supplementary_data.docx-22-pre_codon
Caption: P13 T65A on the Medium segment. All other specific SNPs shown are listed in **Supplementary Files S1–S28**  Click here for additional data file

Genes (11): SFXN1, CGA, GAA, TAT, GUCY2C, DOCK11, TSHZ1, ATM, GCG, MPG, QPCT
Column: vez019_supplementary_data.docx-23-pre_codon
Caption: P13 T65A on the Medium segment. All other specific SNPs shown are listed in **Supplementary Files S1–S28**  Click here for additional data file

Genes (10): GGCT, GUCY2C, FBN2, ATM, GCG, SERPINA1, QPCT, TAT, ITGA2B, UGT8
Column: vez019_supplementary_data.docx-25-pre_codon
Caption: P13 T65A on the Medium segment. All other specific SNPs shown are listed in **Supplementary Files S1–S28**  Click here for additional data file

Genes (10): CGA, SFXN1, TSHZ1, TAT, GCG, ATM, DOCK11, GAA, GUCY2C, MPG
Column: vez019_supplementary_data.docx-27-pre_codon
Caption: P13 T65A on the Medium segment. All other specific SNPs shown are listed in **Supplementary Files S1–S28**  Click here for additional data file

Paper: PMC6599687
